Paper: PMC5807237
Gene lists read by software from the paper's tables and supplementary files (Rummagene). Names were converted to human gene symbols, whatever the organism studied; row order is not kept.

Column: v1.xml-Table_1-LOI
Genes (8): C2, C3, C4A, C6, CD1A, CD2, CD4, SLC25A5
